Paper: PMC8987085 (part 2 of 2)
Gene lists read by software from the paper's tables and supplementary files (Rummagene). Names were converted to human gene symbols, whatever the organism studied; row order is not kept.

Column: 41598_2022_9616_MOESM5_ESM.xlsx-Bootstrap_Split_by_SRA-Unnamed_0
Caption: same number of samples. The results from the split datasets are shown in Table **S4**  Supplementary Information 5
Genes (614): PPARD, GPR37, NPTN, IL36R, LRP1, PLGRKT, ROR2, ACKR1, ADGRE5, ADRB2, ITGA4, NR4A1, PTCH2, CD101, FZD4, SCTR, NPY1R, CHRNB2, ADGRE1, ITGA1, RHBDL2, CCR7, SDC4, ADGRA2, INSR, IL31RA, P2RX4, CLEC4G, NOTCH3, GFRA3, IL27RA, MRGPRX3, ITGB8, SDC3, SCARA3, CANX, CD207, TRPA1, MMD2, GABRG3, GPR160, CD44, BMPR1A, TNFRSF11B, PTPN14, CLEC4D, PTPRG, SLC52A3, IL17RE, FAP, IL4R, OR6S1, CALCRL, PTGER3, NR4A3, FLT4, LPAR3, TRPC6, PTPN18, PGR, ASIC3, LPAR6, P2RY13, CLDN2, PAQR3, ITGA8, TNFRSF12A, NR2C2, OGFR, LRP10, ADGRL3, EDA2R, KDELR1, FZD6, CD180, DERL2, IL6R, RXRG, TRPM2, P2RX7, PTK7, NTRK1, RARG, TSPAN1, PDGFRB, FCGR2C, CD53, RAMP2, CDH10, PVR, PLXNA3, LRP8, CSPG4, IL10RB, MRC1, NPR1, PAQR7, KDR, PTPN13, IFNGR2, CLEC7A, GPR108, IGF2R, ACKR3, IGF1R, SLC16A2, FGFRL1, PTPRU, RET, CHRM2, CLEC4C, KREMEN1, SSTR2, GPIHBP1, PTPN23, TNFRSF10C, AR, GRID1, DYSF, TNFRSF13B, KLRG2, F2RL2, GALR1, TREM2, ADGRD1, TRPM7, ITGA3, NGFR, CNTFR, ERBB4, GPRC5A, CLEC1B, KDELR2, CD14, TRAF1, CSF2RA, IL17RD, EPHB1, PLXNA1, TRPM4, CCR1, SERPING1, CFI, CDH7, HTR2B, GRM8, LRP12, CDH5, TGFBR2, IL1R1, PLAUR, PTGIR, NR2F2, AQP1, PECAM1, IGSF1, FCGRT, GPC5, GABBR2, TRPV1, GPR20, ACKR5, TNFRSF17, IL6ST, SELL, CSF3R, ST14, PLXNA2, MRGPRF, GRM7, IL2RG, GABRQ, INSRR, SIRPB1, TNFRSF11A, ITPR2, TRPV4, OR2V1, COLEC12, AXL, MMD, STAB2, ATP6AP2, ADGRL2, IL13RA2, SCN5A, FGFR1, LRP4, CXCR4, S1PR1, GLRA1, ADIPOR1, GPR135, PLXNB1, RTP4, CNTNAP4, REEP5, CMKLR1, ITGA10, DDR2, FAS, NT5E, F2R, KCND1, GRIN2C, VIPR1, PLXNC1, F2RL1, UNC5A, IL10RA, FLT3, ADRA2A, GPR34, C3AR1, IGSF6, JMJD6, PAQR6, LRRC4, VSIG4, ITPR3, GPR107, GPR161, CCRL2, FCGR3A, TWF2, PTPN3, RYR1, RYR2, PTGFR, IFITM1, GPR65, LAMP2, GRM5, ADCY7, GPC4, IL20RB, MSR1, CD74, EDNRB, IL13RA1, SLC52A2, PAQR9, ADORA1, ITGA6, CLEC2D, F3, TNFRSF21, BOC, SELE, ITGA2, CCR5, APLP2, GPR27, CXCL16, KCNJ10, ITGA5, KIDINS220, CSF2RB, NRSN1, VANGL1, TBXA2R, DPP4, GPR157, PRTG, NR5A2, PDGFRA, CLEC6A, RELT, DGCR2, IL11RA, P2RX1, CD247, CD47, ADGRG2, PTGER4, CD1D, LPAR1, NR3C1, GRIN2D, TLR4, SLC40A1, APCDD1, OSMR, CXCR3, RYR3, EPHA3, MST1R, CAV1, TLR8, ITGB3, IL1RAPL1, IL15RA, LAYN, PPAN-P2RY11, STAB1, CD55, PTPRK, RORA, TNFRSF14, PLXND1, NOTCH1, IL7R, AGTR2, CELSR1, PTPN7, ADGRA3, ADGRF5, CR1, REEP3, LDLR, HCAR2, CD5, TLR1, MOG, CD72, HTR1B, GRIN3A, C5AR2, ACVRL1, CD109, ENG, SCARA5, PTPRM, PLD2, CD9, ITGAL, ITGA7, PGRMC1, AGR2, AMFR, BCAM, FZD10, HTR1A, PTPRN2, EGFR, PROCR, NPR2, GRIK4, PAQR4, LYVE1, EPHA2, CD300LB, DCHS1, REEP6, TNFRSF10B, TNFRSF19, TRPM3, CCKAR, NPR3, LOXL2, S1PR3, LRP6, S1PR2, REEP1, TRAF5, GFRA2, F2RL3, CNR2, NR1H3, TGFBR3, TLR3, PTPRB, PTPRN, GABRE, OR7D4, GPR183, PAQR5, HRH1, TNFRSF4, CD300A, CTLA4, DCBLD2, ITGAM, CDH19, CLEC4E, PTPRC, ITGA2B, CD79A, NR4A2, RTN4R, SORCS2, TRPC4, PTPRR, ADORA2B, TNFRSF1A, PRLR, P2RY14, CD81, TIE1, CD163, RAMP3, THRB, ACKR4, GLRB, OR51E2, STRA6, OPRM1, PTPN2, CD151, TRPC1, RHO, SORL1, SLC16A4, EDNRA, HTR2C, ADGRL1, ROBO1, ITGB2, GPR82, CD93, CSF1R, ITGAD, ADIPOR2, NCSTN, GPR21, IL2RA, TPRA1, ITGB1, MET, ADRA2B, GPR146, ADGRL4, CD177, NECTIN1, DDR1, IFNAR2, SELP, PTPRD, PTPRT, PTPRA, HTR2A, ITGA11, ASGR2, CLEC2L, ITGAV, KIT, GPR149, CLEC4M, CD82, ABCA1, OPN1SW, OR5K1, SIGIRR, PEAR1, GPR153, SSTR1, CXCR2, CD48, CSMD1, CD300LG, BAMBI, FLT1, CD300LF, ITGA9, PTPN6, PTPN1, SCARB1, CDH2, TEK, P2RY6, ADGRB3, KDELR3, ACKR2, TLR2, NR3C2, IFNAR1, PTH1R, CHRNB1, ITGB5, F11R, ROBO4, PLXNB2, PPARG, GABRA3, FZD5, ZNRF3, GJB2, CLEC5A, TRPC3, PKD2, GABRD, PLSCR4, CD248, LSR, CD27, PTPN9, P2RX3, THBD, ADRA2C, GHR, LY75, EPHA1, GPR68, OPRL1, TFRC, CLEC1A, HFE, MEGF11, CD63, BMPR2, CORIN, GLRA3, TYROBP, GPR4, RARA, FZD1, PTPN12, IFNGR1, AVPR1A, LY96, GRM4, SDC2, ITPR1, LRP1B, GPR22, ADGRG3, MERTK, ITGB4, LOXL3, ADORA2A, COL13A1, PTCH1, REEP4, SCARF1, ACVR1, SORCS1, GPER1, SMO, PTGDR, OLR1, GPR158, CLEC10A, FZD9, TYRO3, LPAR4, KCNJ15, GPR137, RXRA, OCLN, SLC26A6, CD200R1L, GPR26, NRP2, CCR9, GRIK1, GABRA5, CHRM3, PHEX, OR5P2, GRID2, BUD31, OR2H1, CLEC4A, GALR2, ROBO2, ADGRG1, CX3CR1, CYSLTR1, LIFR, PROKR2, NR2F6, PPARA, LAMP1, LILRB3, FGFR3, EPHB4, CD36, IL1R2, P2RY12, IL21R, CLEC14A, FCER1A, GPR143, SDC1, TRAF6, IL17RC, ROR1, BDKRB2, CACHD1, LMTK1, C5AR1, CD40, SCARB2, GPC1, HHIP, GPRC5C, APLNR, CD59, PTPN11, SLC45A3, IGSF8, TRAF4, ATRN, ADRB1, FCMR, TNFRSF1B, FZD2, NRP1, P2RY1, CMKLR2, PTAFR, TRAF7, EPHA10, PLA2R1, PTPRO, ESAM, PTPRE, GABRA1, CLEC9A, GPR12, DERL1, TLR7, NR1D2, TRPM6

Column: 41598_2022_9616_MOESM5_ESM.xlsx-All_expressed_receptors-ASGR1
Caption: same number of samples. The results from the split datasets are shown in Table **S4**  Supplementary Information 5
Genes (895): GRIA3, DCHS1, PDGFRA, LRP3, TMEM222, PLXNB2, ASIC3, LAMP1, SELP, TLR1, CD5, CD82, CHRM1, NOTCH2, PTPN11, CNTFR, CD47, ADRA2C, GRIN2A, OR6S1, CDH10, KDELR3, GRIA4, FZD3, AGR2, ABCA1, F2RL3, GPR82, GLRA3, FFAR2, EPHA4, IL1RAP, P2RY4, PAQR3, ITPR3, PTCH1, RAMP1, KCNJ15, EDNRB, GRID1, FGFR1, GLRB, LGR4, COL13A1, CCR9, P2RX3, RTP3, PLA2R1, DDR2, PTPRT, CD55, PROCR, MOG, TRPC3, EGFR, ITGA1, CXCR3, TNFRSF10C, CD300A, ADGRG1, GPR27, LPAR3, PPARD, LOXL4, LMTK2, IGF2R, PRLR, GABRA1, MRGPRF, GRIN3B, IL17RB, SSC5D, PVR, LRP12, EPHA2, NR0B2, DERL1, IFNGR1, CDH6, GPER1, GALR1, NR5A2, LRP8, GPIHBP1, GABRB1, TRAF2, FZD6, RORC, ITGB5, ERBB4, TNFRSF4, ERBB3, TRPC1, TRPV2, GPR85, GJB2, CSMD1, SIRPB1, SCARF1, CCKAR, CDH7, REEP3, ACKR1, ROBO3, PTPRC, EPHB3, TRAF7, ERBB2, MMD2, ITPR1, PAQR9, NR1D1, RARG, CLEC7A, FGFR2, IL17RE, GPR108, THRB, IL13RA1, GPR39, GABBR1, FLT4, CD1D, CFHR1, COLEC12, NR1H3, CANX, ESRRB, PECAM1, VLDLR, IL1RAPL1, LY96, THRA, PAQR7, GRIK5, INSRR, TLR4, EPHA7, GPR62, AXL, CD300E, ADRA1B, MRGPRE, GPBAR1, CLEC1B, NTRK3, ESAM, DDR1, GPR162, ITGAM, PLXNB1, INSR, STAB2, AGTR2, SDC4, RTP4, EPHB1, PAQR6, LMBR1L, CSMD3, F3, GPR156, P2RX7, CSPG4, LPAR6, CAV1, ORAI2, DCBLD2, EPOR, TRPC6, VDR, IGDCC4, CLEC9A, GFRA2, MCOLN1, GRIA1, FXYD6, IGSF3, CMKLR1, FZD4, PTPN13, OCLN, NR2F6, ADGRG6, KLRD1, MSR1, GPR107, ITGA9, STRA6, APLP2, SCARF2, EPHA3, PTPRU, CELSR1, IL6R, ADORA1, SORCS1, FPR2, CD53, P2RX5, PPARG, TGFBR3, LY75, NRP2, GP1BB, GPR146, ADORA2A, GPR161, PTCH2, CXCL16, PTPRF, LRRC4C, LINGO1, RYR1, CALCR, CD14, PROKR2, BMPR2, FZD2, CCR2, NEO1, PKD2L2, CD48, PTPRM, GRM4, PIGR, F2R, FCER2, KLB, THBD, NPR2, NR2F1, NPY1R, ATP6AP2, GRM8, PLSCR4, VN1R5, SLC37A1, IL6ST, GPR88, LAMP2, DGCR2, GABRG2, LEPR, VSIG4, PTH1R, SORT1, EPHA5, SLC52A3, GLP1R, GRM5, GLRA2, CHRM2, CD300LB, CLEC12A, PTGDR, ITGA5, KIDINS220, GABRA4, ADCY1, ADGRF5, OR5M3, DERL3, STYK1, CD69, CNTNAP2, ITGB2, NRXN3, GABRB2, CYSLTR1, CCR7, GPR35, ADGRL1, REEP2, LRP5, GRM7, IL1R2, LRP11, LDLR, ROBO2, GABRG1, GABRB3, TRAF1, GPR20, NGFR, TSPAN1, GABRA5, ADORA2B, IL15RA, FCER1A, CLEC4G, PTGIR, RELT, CLEC4M, CD46, PPAN-P2RY11, TBXA2R, ST14, VANGL1, MMD, NTRK1, EGF, EPHB4, TRPM4, GABRA2, ESRRA, GRIN3A, CHRNA4, JMJD6, CD3G, PTGER3, PHEX, BOC, FLT1, AGTR1, ITGA7, RXRA, GRIN2D, ADGRL2, OR51E1, GPR137, OR5P2, RHBDL2, GPR135, EDNRA, SCN8A, FGFR4, IL10RB, GRIN1, ITGB3, PTGER4, GPR22, FCGR3A, OPN1SW, ADGRF1, COL17A1, SLC17A7, IL2RG, TMEM67, GPR171, HNF4A, CLDN2, ADGRE5, F2RL1, CRLF1, ADGRB3, LPAR1, CHRNA3, ACKR3, PTPRB, KLRG1, BDKRB1, HPN, GFRA4, GPR37, TNFRSF18, ACVR1, ADORA3, GRM1, MARCO, AQP1, PTPRZ1, ADGRE1, GPR160, HTR2B, OPN3, GRIK4, GP9, CD63, TRPV4, GPC4, LGR6, ITGAX, GABRD, IL2RB, GRIK2, NR6A1, CCR1, TNFRSF17, PTPRA, GABRG3, SLC45A3, TGFBR2, TUBB3, OR6B2, MAGED1, TNFRSF21, CMKLR2, TRPA1, SLC16A2, ITGAL, EPHB6, AMFR, GPR37L1, IFITM1, OR5K1, PTPRG, FZD5, ROBO1, TRAF4, LRP2, GPR65, EPHB2, CD177, MUSK, IL18RAP, CRHR1, GPR17, NOTCH1, ITGA10, PITPNM3, ACKR5, TREML4, ADGRL3, GPRC5A, TRPM2, GFRA3, GUCY2D, CD19, HCAR1, SLC16A4, FZD10, GPR45, ITGA6, HTR2A, CD81, PTPN7, FGFR3, ITGA3, ITPR2, HTR1B, TNFRSF8, IGSF6, MEGF11, CSF2RA, C3AR1, PLXNA3, CCR5, TRPM7, CLEC10A, PTGER2, GALR2, BCAM, CNR2, FCGRT, PTPN5, IGSF1, FAP, CHRNA1, NENF, AGER, CLEC2D, RTN4RL1, TRPV1, FCMR, FAS, TNFRSF11B, SELL, CDH2, IL17RC, TNFRSF12A, CLEC1A, LGR5, ACKR2, OR51E2, OLR1, PTPRK, GPR141, F11R, SCN5A, SSTR2, ADRB2, TREM2, PLXNC1, TEK, NRXN1, NECTIN1, CFI, GRIK1, SDC1, BDKRB2, GPC5, CALCRL, MCOLN2, CHRM3, PTPN2, HRH1, PTPN4, NR2C2, PTPN3, APCDD1, SUCNR1, TGFBR1, NR4A2, ENG, PLXNA2, C5AR1, REEP6, CSMD2, PTAFR, SLC52A2, PGR, CNTNAP1, ZNRF3, BAMBI, LRP10, DPP4, TIE1, VIPR2, IL36R, SDC2, P2RX4, KIT, CYB5D2, ADGRG2, CACNA1C, GABRE, IGDCC3, PAQR8, TNFRSF11A, CD72, TNFRSF25, IL20RB, CD59, CLEC4C, FPR1, IL31RA, NR1I3, SLC26A6, PEAR1, OR2H1, ACVR2B, KCND1, PTPRR, ADGRA3, HCAR2, IFNAR2, OPRK1, TLR2, RYR2, MST1R, ADCYAP1R1, PTPN18, CDH19, ADGRD1, BMPR1A, RARA, PTPN9, GPR158, GHR, OR7D4, SLC44A5, NR1D2, IL21R, NPTN, HTR2C, IL2RA, IGF1R, CXCR4, PTPRD, IL17RD, PTPRN, IL1R1, PLGRKT, NR4A1, TNFRSF1A, P2RY13, GLP2R, GPR143, LMTK1, TNFRSF19, LYVE1, NR2E1, SLC18A2, TLR3, CD27, SLC40A1, TRPM6, EPHA1, PTPN12, TPRA1, NT5E, TYRO3, S1PR4, PGRMC2, REEP5, PGRMC1, P2RY1, GPR12, ADGRB1, GUCY2F, HMMR, KDR, LRP4, P2RY6, PTPRE, HRH3, SORCS2, IGSF11, AVPR1A, ASGR2, IFNGR2, RET, TREM1, GPR101, ART1, SORCS3, DCC, PTK7, S1PR1, GPR19, ESRRG, ITGA2B, TRAF5, GRID2, IL11RA, IL17RA, ADRB1, STAB1, PLXNA4, IL7R, NCSTN, TRPM1, CCRL2, SELE, CD300LF, ACVR1B, GPRC5B, TRPC4, NTRK2, NPR1, DYSF, SORL1, NOTCH3, NR1I2, NR4A3, VIPR1, SCARB2, ADRA1A, PTPN14, CD180, PTPRS, CD209, CDH5, CNTNAP4, P2RX2, TRAF3, GABRA3, OGFR, CLEC14A, ESR1, C4BPA, PLD2, SERPING1, TMPRSS2, NR2E3, CD74, NRXN2, PTPN1, GRM3, IL10RA, CSF3R, EPHA10, P2RX1, MAG, CD79A, FZD1, GPR4, IL27RA, KLRK1, ITGA8, GPRC5C, FCGR2C, GPR149, C5AR2, OPRL1, GRIN2C, ITGB1, ACVR2A, CD40, ITGAV, ADRA2A, TWF2, ELANE, RHO, LRP6, FGFRL1, OSMR, GPR21, MEGF10, TLR7, GPC1, CD248, S1PR5, CLU, PPARA, CD163, ADGRA1, CD207, CD247, CD109, ADGRG3, CLEC4E, TRPM3, P2RY2, LRP1, TNFRSF1B, CNR1, ADGRV1, BUD31, FZD8, NR1H4, RAMP3, GIPR, LRRC4, LRP1B, TACR3, REEP1, LSR, DRD4, GPR6, ADGRB2, GPR183, SMO, GRIA2, DERL2, IFNAR1, KCNJ4, GRIN2B, CD28, KLRG2, CELSR3, SCARA5, KCNJ10, CSF2RB, ITGB4, NRSN1, KREMEN1, CXCR2, CD44, IL18R1, ITGA11, TRAF6, PAQR5, SSC4D, PLXNB3, LPAR4, ATP1A3, ADCY7, ROR2, CD200R1L, ITGB7, P2RY12, PLXND1, CLEC2L, NPR3, FCRL1, UNC5A, LIFR, FLT3, CLEC4D, P2RY10, ROBO4, MRC1, HFE, RYR3, ITGAD, TNFRSF13B, ADIPOR1, ADIPOR2, NR2F2, ITGB8, GPR68, ADRB3, KDELR1, ACVRL1, CLEC4A, RARB, CSF1R, LAYN, SDC3, CD151, TNFRSF14, IL1RN, GCGR, CLEC6A, PRTG, RXRG, CHRNB1, OPRM1, TLR6, CNTN1, PTPRN2, CD9, GABRQ, PTPRO, SCTR, GLRA1, PTPN22, NR2C1, SCARA3, CD5L, GPR34, PTPN6, NTSR2, F2RL2, TMPRSS6, GPR83, HTR1A, ITGA2, ITGA4, CLEC5A, RTN4R, AR, NRCAM, NRP1, LILRB3, REEP4, CDON, HHIP, FZD9, CD101, ADGRA2, RORB, CTLA4, ADRA2B, RAMP2, CXCR6, KCND2, ROR1, S1PR3, TFR2, MET, RORA, DMBT1, IL4R, CORIN, LMTK3, IL13RA2, CCR3, CACHD1, GFRA1, CR1, PDGFRB, LOXL2, TFRC, PTGFR, RXRB, PLXNA1, DRD2, LOXL3, GPR153, RYK, EDA2R, PTPN23, PAQR4, P2RY14, SSTR1, ACKR4, IGSF8, CD3D, PRSS12, NR3C2, GPR173, CD36, GPR26, ADGRL4, NR3C1, TYROBP, OR2V1, SCARB1, ADCY9, TNFRSF10B, CD300LG, CD93, SIGIRR, S1PR2, APLNR, GPR157, PTPRJ, MERTK, KDELR2, ATRN, CELSR2, TNFRSF9, MRGPRX3, CX3CR1, UNC5B, CHRNB2, GABBR2, FZD7, PLAUR, TLR8, GABRR2, PKD2

Column: 41598_2022_9616_MOESM4_ESM.xlsx-Table_S1-Approach
Caption: and 0.5. This includes an additional nine genes shown in column 1 of Table **S3**  Supplementary Information 4
Genes (871): TNFRSF10A, GP9, ADGRE1, S1PR4, OR5M3, ADGRL2, GRM8, GLRA3, PTPRJ, EDA2R, PROCR, CXCR2, TNFRSF11A, FLT3, CCR5, LRP1B, REEP6, NRXN3, GRM7, HRH3, GRM4, GIPR, XCR1, RORB, EPHB4, FFAR4, CHRM2, RET, TLR1, ADRA2C, SLC37A1, ITGA2, GABRB3, GRIN3A, LPAR6, F2R, IFNGR2, LDLR, CCR7, CCR4, QRFPR, ATP1A3, CHRNB2, PRSS12, FZD4, PTPRB, FZD7, CD200R1L, IL31RA, IL2RG, PPARA, FXYD6, CXCL16, STRA6, CSMD1, RXFP1, GP1BB, CLEC4D, PTGER4, PTPRN2, UNC5A, VIPR1, TGFBR2, PTPN5, TNFRSF25, PTPN13, RHO, TYROBP, IGF2R, CD40, CTLA4, LRP11, IGSF8, FZD2, NR2F2, GJB2, PAQR5, FFAR1, PGR, NR6A1, ADCY1, FZD3, LOXL4, LYVE1, AXL, GPC2, CD55, DCBLD2, IL1R2, OR6S1, AGTR1, RTP3, P2RX3, KLRG1, ZNRF3, ADORA2B, DDR2, OR2H1, GPRC5A, F3, FCGRT, C3AR1, GPC5, PTPRM, COLEC12, GABRA3, ITGAL, CD19, MRGPRX3, GPR157, ADRA2A, ITGA6, CSF1R, IL11RA, PTPN1, ADGRL1, DCHS1, PVR, NR1D1, IL10RA, CELSR3, IL21R, ITGAX, ACKR2, EPHB1, GPRC5B, VDR, HTR2C, DGCR2, LRP8, GABBR2, IL17RA, ITGA11, PTPN14, TNFRSF10B, F2RL3, CHRNA7, PTPN11, OXTR, ADGRF1, TNFRSF11B, TREML1, RAMP3, SMO, KREMEN2, FGFR4, OR5P2, GABRQ, P2RY14, IL36R, ADORA2A, PLA2R1, LMBR1L, CLEC1A, GRIN3B, SDC4, BMPR1A, TNFRSF12A, CYSLTR2, LILRB3, TRPM3, NR2C1, CLEC14A, KCND2, PTPN18, ITGA1, LRP4, ACVR1B, HRH1, PRTG, CD300LG, SCARB1, NR3C2, IL1RN, ADGRG6, PLSCR4, BUD31, CD72, HTR1A, ADGRE2, OR2C1, SSTR2, IL17RE, CNR1, ASIC3, ADRA2B, NENF, DERL3, SELP, TLR8, ADGRV1, EPHA1, SELE, ACVR1, CHRM3, KDELR3, IL13RA2, CLEC1B, LIFR, SCARA3, EGF, FGFRL1, IL4R, TMPRSS2, TNFRSF10D, GPR135, OR51E1, KCNJ10, JMJD6, HCRTR1, GRID1, REEP5, OLR1, CD82, GPC4, CRLF1, PTCH2, CNTNAP4, KIDINS220, OR51V1, ACKR4, NPTN, LOXL2, GPBAR1, GPR18, SIRPB1, BAMBI, ADGRD1, NRCAM, CDH7, CHRNA4, CR2, MRC1, SDC2, AGER, CD300LF, CLEC4M, CHRNB4, GPR161, NTRK1, MERTK, P2RX4, PTPRK, GPR141, PTCH1, NR2C2, IFITM1, APLP2, OPN1SW, GALR1, OR51E2, PKD2L2, PPAN-P2RY11, GABRP, IL33R, ITGA5, KLRD1, LGR4, NR5A1, CXCR4, BEX3, SORCS1, TMPRSS6, SIGIRR, C5AR2, CD207, INSR, TRPM2, STAB1, CXCR6, ITGAD, PLXND1, KIT, FCGR3A, TRPV4, TBXA2R, ITGA4, FZD1, NRP1, OSMR, CCR9, ADGRG1, CYSLTR1, NCOR2, MET, ITGA7, AR, VIPR2, PTGIR, MRC2, SELL, TNFRSF18, MST1R, FZD6, ROR1, ADRA1B, C5AR1, CNTNAP3, VANGL1, DDR1, PTPRO, HLA-F, ERBB3, SSC4D, PLXNA4, GPR20, PTGDR, NR2F6, CD9, TGFBR1, TNFRSF17, PAQR4, OR7C1, LRP10, PTPN2, ERBB2, NOTCH1, IL2RA, EPHB6, GABRE, NR1D2, SSTR1, NR1H3, PTPRS, F2RL2, BDKRB1, CD300LB, MUSK, LSR, PPAN, TLR7, ROBO1, ADGRL4, GPR107, CD79A, PAQR8, NPY5R, PTPN9, ACVR2A, SLC40A1, NT5E, GPR160, THRA, NTRK3, ITGA9, SORT1, GPR68, RXRB, SCARF2, IL17RC, FCMR, VTCN1, CCR2, TLR3, TRPA1, CSF2RA, FLT1, IL13RA1, ACKR5, TRPC3, TRPM4, MRGPRF, CD59, TNFRSF8, TRPC1, PTPN23, NRXN2, LMTK3, ADCY7, GRIA2, ROBO4, P2RY13, HCAR1, TRPC6, FLT4, RAMP1, CD177, LRP2, CALCRL, CACNA1C, FZD9, OGFR, MCAM, LEPR, NOTCH2, PAQR3, ADGRA2, CLEC7A, RTN4R, TEK, IL1RAP, LMTK1, NR4A2, CANX, TFRC, TRPC4, NPY1R, TRAF1, BCAM, GPR137, PTPN21, EDNRA, FAS, DERL2, SLC44A5, ASGR2, EPHB3, DPP4, RTEL1, P2RY1, PTPRT, PPARG, NRP2, CHRNB1, EPHA4, PRLR, NPR3, S1PR2, COL17A1, RARG, TMPRSS13, CNTNAP1, RHBDL2, GPR85, ADRB2, GPR152, CD4, PTH1R, KDELR2, ITGAV, NPR1, GFRA3, NOTCH4, GPR87, ITGA3, INSRR, ENG, LY75, PGRMC1, ROBO2, ITPR2, TREM1, LAMP2, IL12RB2, GABRD, SORCS2, CD36, PTPRA, TUBB3, P2RY11, PTPRD, IL17RB, PTPRF, FCAMR, PLAUR, PEAR1, PHEX, NEO1, VLDLR, ACVR2B, NR5A2, PTK7, ASGR1, CHRNA5, TSPAN1, ORAI2, ADGRA3, LRP6, GPRC5C, LRP1, ADGRL3, LY96, ITGA8, ADGRG2, ERBB4, GPR149, GPR37, IGF1R, NR0B1, CLEC9A, PTPRG, IL6R, ATRN, TRPV3, CD28, NOTCH3, PLXNB2, OPN3, ITGB4, CD109, ITGB5, NECTIN1, TRAF3, SCARF1, CCR6, RXRA, ROR2, SLC26A6, PTGFR, F2RL1, CD74, TRAF4, KCND1, ITGA2B, LAMP1, VSIR, TRPV1, CD101, NR4A1, S1PR1, SDC1, IFNGR1, ESRRA, AGTR2, GABBR1, LTB4R, S1PR3, GPR173, CYB5D2, OCLN, HHIPL1, LAYN, FGFR1, TRPV2, GABRA4, PLGRKT, KLB, ADCY9, SSC5D, CASR, LPAR3, SCARA5, GPR162, PITPNM3, F11R, FZD10, CD44, GRIN2C, PAQR6, TWF2, RYK, CD300E, CLU, CXCR3, CD163, CD151, AMHR2, CDH5, CFTR, PLXNA1, CACHD1, TGFBR3, IL17RD, ITGB1, APLNR, PTGER3, ESR2, NR2E3, LPAR1, DYSF, CD1D, GRID2, KDELR1, CD53, TRAF5, ITGAM, IL20RB, ESRRG, TRPM6, PTPRR, TRPM7, ADRB1, MSR1, CMKLR2, CDH2, SLC5A11, TNFRSF21, NTRK2, SCN5A, APCDD1, SCARB2, TRAF6, BDKRB2, TLR4, PTPN22, ITGB3, HPN, ITGB6, TLR2, PTAFR, NR2F1, IL3RA, HTR4, CLEC6A, CLDN2, IL15RA, GPR17, TYRO3, P2RX7, PLXNA3, ADGRB2, KDR, MMD, SDC3, HTR2A, REEP4, CLEC2D, EDNRB, FGFR3, NCSTN, IGSF3, GPR63, PTPN3, PTGER2, PTPRN, GFRA2, LRP12, MCOLN1, FCGR2C, GRIK4, ACKR3, TACR3, LRRC4C, THBD, PTPN12, CFH, PLXNB1, IFNAR1, LGR5, ITGB7, IGDCC4, PDGFRA, LOXL3, FZD5, TRPV6, PPARD, FCER1A, NR2E1, TNFRSF14, ADGRF4, LGR6, CELSR1, PTPN7, CD14, CHRNA3, AVPR2, TREM2, CD180, AQP1, CD248, GPR3, CSF3R, ESR1, CNTFR, SLC16A2, LPAR4, GPR39, TNFRSF13B, CD48, RAMP2, OR5H1, TPRA1, PTPN20, ABCA1, ACVRL1, MAG, EPOR, CD81, PLD2, CORIN, GABRG1, RPSA, HMMR, LTBR, GPR171, CMKLR1, CAV1, EPHA7, TMPRSS4, CDH19, ADGRA1, GPR146, CFI, ESAM, TNFRSF1A, CLEC2B, NPR2, OR5K1, GPR21, GPR82, MAGED1, GPIHBP1, RORC, KREMEN1, NECTIN2, OPRM1, CD93, CNTNAP3B, CCRL2, PDGFRB, ITGA10, MRGPRE, GRIN2B, RARA, NR1H2, GALR2, NR4A3, CSF2RB, AGR2, NECTIN3, CXADR, SCTR, PLXNC1, RXFP4, PECAM1, HTR1B, EPHB2, P2RX1, CD63, TRAF7, S1PR5, PKD2, HFE, PGRMC2, TIE1, GRIA1, TNFRSF10C, TNFRSF9, HCAR2, GPR158, ADGRG3, GPR65, ATP6AP2, IL27RA, SCN8A, ROBO3, CX3CR1, LRP5, GPR88, GPR143, GPR34, FZD8, ADIPOR2, IL10RB, REEP3, IFNAR2, GUCY2D, SLC52A2, CLEC4G, SSTR3, CLEC4E, GHR, ITPR1, COL13A1, REEP1, GABRA1, GLRA1, GABRA2, DCC, THRB, VSIG4, ADRB3, GPC1, IGDCC3, PIGR, BMPR1B, GRIK1, ITGAE, MEGF11, TRAF2, CCR10, GPR4, IL1R1, CD163L1, PTPRC, AVPR1A, EGFR, OR10AD1, CD247, IL2RB, NMUR1, P2RY6, PGBD1, ADRA1A, ST14, AMFR, CNTN1, BMPR2, NRXN1, SLC52A3, CHRNE, UNC5B, EPHA2, ACKR1, ELANE, TMEM67, KLRG2, CLEC4C, RTP4, ERG28, LMTK2, ADGRF5, P2RY2, STAB2, PTPRE, GPR183, ADGRF3, PAQR7, STYK1, EDAR, GPR37L1, SERPING1, RORA, NR3C1, CDH6, LPAR2, VN1R5, SLC45A3, GPER1, KLRB1, GABRG3, TNFRSF19, IL12RB1, CD3D, TAS1R3, RYR3, SLC16A4, PROKR2, TNFRSF1B, IL20RA, RELT, SIRPA, ADGRE5, NGFR, CD46, CD47, DERL1, CSPG4, CNR2, KCNJ15, GPR108, ADIPOR1, CLEC5A, FPR1, HTR2B, SORL1, GPR22, PLXNA2, TLR5, TMEM222, IGSF6, IL6ST, CNTNAP2, TNFRSF4, PTPN4, GPR153, PTPN6, HTR1F, CD69, OR5AU1, ITPR3, FGFR2, LRRC4, FAP, OR2I1, RARB, HHIP, CR1, P2RX5, CCR1, IL18R1
